Source: Rummagene, which extracts columns of genes from supplementary tables. Genes are given as human symbols even where the study used another organism, and not in the table's order.

Genes (441): A1BG, A2M, ABCB9, ACTBL2, ADAM10, ADIPOQ, AFM, AGT, AHSG, ALAD, ALB, ALDH16A1, ALDOA, ALDOC, ALPL, AMBP, ANG, ANGPTL6, ANPEP, ANXA1, ANXA5, ANXA6, APCS, APOA1, APOA2, APOA4, APOA5, APOB, APOC1, APOC3, APOC4, APOD, APOE, APOF, APOH, APOL1, APOL3, AQP1, ARG1, ARHGDIB, ATP1A1, ATP1B1, ATP5F1B, ATP6V1A, ATRN, AZGP1, B2M, BAIAP2, BAIAP2L1, BASP1, BCAM, BCHE, BIN2, BLVRB, BPIFB1, BSG, BST2, C1QA, C1QB, C1QC, C1R, C1S, C3, C4A, C4B, C4BPA, C4BPB, C5, C5AR1, C6, C7, C8A, C8B, C8G, C9, CA1, CA3, CALML5, CAMP, CAP1, CARD9, CASP14, CAT, CAVIN2, CCL5, CD14, CD226, CD36, CD44, CD53, CD59, CD5L, CD81, CD82, CD9, CD99, CDC5L, CDH1, CDH13, CDSN, CEACAM7, CELSR2, CETP, CFAP54, CFB, CFH, CFHR1, CFI, CHAD, CKB, CKM, CLIC1, CLU, CNP, CNTN1, COL18A1, COL1A1, COL1A2, COL2A1, COL6A1, COL6A3, COLEC11, COMP, CORO1A, COTL1, CP, CPN1, CPN2, CRP, CYBB, DCD, DERA, DNAH3, DPP4, DPYSL2, DPYSL3, DSC1, DSC3, DSG1, DSP, DYNC1H1, ECM1, EHD1, EMILIN1, ENO1, ENO2, ENO3, ENPEP, EPPK1, EPS8, EVA1C, EXTL2, EZR, F11, F11R, F12, F13A1, F13B, F2, F5, F8, FABP5, FAM151A, FBLN1, FCER1G, FCGBP, FCGR3B, FCN1, FCN2, FCN3, FERMT3, FGA, FGB, FGG, FHL1, FLG, FLG2, FLNA, FN1, FTH1, FTL, GANAB, GAPDH, GC, GLIPR2, GNAI2, GNAO1, GNB1, GNG5, GP1BA, GP1BB, GP5, GP9, GPLD1, GPRC5C, GSN, H4C1, HBA1, HBA2, HBB, HBD, HLA-A, HLA-B, HLA-C, HP, HPR, HPX, HRG, HRNR, HSP90AA1, HSPA6, HSPA8, HSPB1, HSPG2, IFITM2, IGFBP3, IGL, IGLL1, ILK, INHBE, ITGA2, ITGA2B, ITGA6, ITGB1, ITGB3, ITIH1, ITIH2, ITIH3, ITIH4, IVL, JUP, KCTD12, KLKB1, KNG1, KPRP, KRT1, KRT10, KRT13, KRT14, KRT16, KRT17, KRT19, KRT2, KRT31, KRT33A, KRT33B, KRT34, KRT36, KRT4, KRT5, KRT6A, KRT6B, KRT6C, KRT72, KRT75, KRT78, KRT8, KRT80, KRT83, KRT85, KRT9, LBP, LDHA, LGALS3BP, LGALS7, LHFPL2, LIMS1, LMAN1, LPA, LRG1, LSAMP, LTBP1, LYZ, MARCKS, MARCKSL1, MASP1, MASP2, MAT2A, MBD3L5, MBL2, MDH2, MFGE8, MGP, MME, MMRN1, MPO, MSN, MTHFD1, MYH1, MYH2, MYH4, MYH9, MYL6, NCAM1, NCAM2, NEB, NRGN, NSF, NT5E, OIT3, OLFM4, ORM1, ORM2, PARVB, PECAM1, PFN1, PGLYRP2, PHKB, PIGR, PKM, PKP1, PLEK, PLG, PM20D1, PNPLA8, POF1B, PON1, PPBP, PPIA, PRDX2, PRG4, PROS1, PRSS3, PSMA1, PSMA3, PSMA5, PSMA7, PSMB4, PSMB6, PZP, RAB10, RAB14, RAB1A, RAC1, RBP4, RELN, RHOG, RPS4X, RRAS2, RSU1, RYR2, S100A6, S100A7, S100A8, S100A9, S100B, SAA1, SAA2, SBSN, SDCBP, SELENOP, SELL, SELP, SELPLG, SERPINA1, SERPINA3, SERPINA4, SERPINA5, SERPINA6, SERPINB12, SERPINC1, SERPIND1, SERPINF1, SERPINF2, SERPING1, SH3BGRL3, SHROOM3, SIGLEC16, SLC1A2, SLC1A3, SLC1A5, SLC2A1, SLC3A2, SLC44A1, SLC4A1, SLC6A1, SLC7A1, SLC7A5, SMIM1, SMR3B, SNAP25, SOD1, SPIN4, SPN, SRC, SRGN, ST8SIA4, STEAP3, STOM, STX1A, STX1B, STX7, STXBP1, STXBP2, STXBP5, SVEP1, SVOP, SYN1, SYN2, SYT1, TAGLN2, TF, TFRC, TGFB1, TGM3, THBS1, THBS4, TLN1, TMSB10, TMSB4X, TNC, TNNI2, TNNT3, TPI1, TPM1, TPM3, TPM4, TTR, TTYH3, TUBB1, TUBB3, TUBB4B, TXN, UBAC2, VASP, VCL, VCP, VNN1, VPS13A, VTI1B, VTN, VWF, WDR1, XPNPEP2, YWHAB, YWHAE, YWHAG, YWHAH, YWHAQ, YWHAZ, ZYX
Column: 44276_2023_7_MOESM1_ESM.xlsx-proteinGroups-Gene_names

Paper: PMC11524068
